Gene lists read by software from the paper's tables and supplementary files (Rummagene). Names were converted to human gene symbols, whatever the organism studied; row order is not kept.

Genes (8): CNTF, CNTFR, B2M, STAT3, LIFR, PTEN, IL6, LIF
Column: v1.xml-Table_1-RT_PCR_Primers

Genes (7): LIFR, STAT3, LIF, IL6, B2M, CNTF, PTEN
Column: v1.xml-Table_2-Unnamed_0

Paper: PMC2978772
